Gene lists read by software from the paper's tables and supplementary files (Rummagene). Names were converted to human gene symbols, whatever the organism studied; row order is not kept.

Genes (15): PSMD1, RPS13, RPS15, RPS16, RPS17, RPS18, RPS19, RPS20, RPS21, RPS23, RPS24, RPS25, RPS26, RPS27, RPS5
Column: BJH-206-94-s001.docx-16-

Paper: PMC11739758
